Paper: PMC5814047
Source: Rummagene, which extracts columns of genes from supplementary tables. Genes are given as human symbols even where the study used another organism, and not in the table's order.

Column: pone.0193101.s006.xlsx-Selectivity_data_-_MMPs-Unnamed_2
Caption: Source data for all quantitative results.(XLSX)  Click here for additional data file
Genes (8): MMP12, MMP13, MMP14, MMP2, MMP3, MMP7, MMP8, MMP9
